Gene lists read by software from the paper's tables and supplementary files (Rummagene). Names were converted to human gene symbols, whatever the organism studied; row order is not kept.

Genes (40): ACLY, ARGLU1, BORA, DCLRE1B, DCTN2, DDX24, DEXI, DGCR8, DNAJC9, DNMT1, DOHH, EIF1AD, EWSR1, GTF3C5, HAUS5, ILF3, IQCB1, KLF16, LETM1, MED22, MRPL4, MTPAP, NDE1, NDOR1, PCF11, POLRMT, POTEJ, RMI1, SLC7A1, SRRM1, SSX4, SURF6, TELO2, TFDP1, TTF2, USP1, VHL, VPS35, WDR5, YPEL5
Column: mmc2.docx-1-Table_S2_Univariate_cox_result

Paper: PMC8220577
